Paper: PMC10648382
Source: Rummagene, which extracts columns of genes from supplementary tables. Genes are given as human symbols even where the study used another organism, and not in the table's order.

Column: 40001_2023_Article_1347.nxml--Immune_cell
Caption: STRING (Fig. 6A, B), and list of genes was presented in Table 4 and **5**  Correlation analysis between SAMD13 and predicted target gene interactions in STRINGPearson correlationANAPC1ANAPC11ANAPC2ANAPC5ASXL3BARD1BREBUB1BCBX2CBX4CBX8CDC16EEDEZH2HNRNPLL3MBTL3PCGF1PHC2SCML2SUZ12UBE2CUBE2SYY1ZFP42
Genes (40): CCR7, CCR8, CD1C, CD2, CD3E, CD4, CD68, CD79A, CD8A, CD8B, CTLA4, GZMB, HAVCR2, IFNG, IL10, IL13, IL17A, IL21, IRF5, ITGAM, ITGAX, KIR2DL1, KIR2DL3, KIR2DS4, KIR3DL1, KIR3DL2, KIR3DL3, LAG3, MS4A4A, NRP1, PTGS2, STAT1, STAT4, STAT5A, STAT5B, STAT6, STIM1, TGFB1, TNF, VSIG4

Column: 40001_2023_Article_1347.nxml--Unnamed_0
Genes (24): ANAPC1, ANAPC11, ANAPC2, ANAPC5, ASXL3, BABAM2, BARD1, BUB1B, CBX2, CBX4, CBX8, CDC16, EED, EZH2, HNRNPL, L3MBTL3, PCGF1, PHC2, SCML2, SUZ12, UBE2C, UBE2S, YY1, ZFP42
